Paper: PMC8995652 (part 3 of 3)
Gene lists read by software from the paper's tables and supplementary files (Rummagene). Names were converted to human gene symbols, whatever the organism studied; row order is not kept.

Column: Table_14.XLSX-Sheet1-geneNames; Table_14.XLSX-Sheet2-geneNames
Caption: Table 13. Following that, we crossed each miRNA target gene with gene set 1 (**Supplementary Table 14**)  MiRNA-mRNA network  Click here for additional data file
Genes (47): EEF1A1, ILK, COMT, AGXT2, UBE2I, RACK1, CHMP2B, DEFB125, DEFB129, RPL4, RAC1, GRIN2B, MAOB, PNLIP, GABRA1, HSD3B1, RPS15A, CYP2C19, BDNF, CYP19A1, DEFB126, AGXT, APOC3, RBP1, DDC, MT-ND4, PTGS1, TYR, DEFB118, ACTN4, MAOA, DEFB119, RPL18A, IDO2, H2BC11, ACTN1, TBL1X, AOC2, AGK, GRIN2A, GABARAP, DEFB127, CYP1A1, TPH2, PAH, TPH1, AKR1D1
